Source: Rummagene, which extracts columns of genes from supplementary tables. Genes are given as human symbols even where the study used another organism, and not in the table's order.

Genes (14): ATG7 BMPR1A BMPR1B BMPR2 BNC1 BRCA2 CAV1 ERCC6 ESR2 FANCM MSH4 OCA2 RCBTB1 SPIDR
Column: main.nxml--Gene
Caption: we identified PV/LPV in thirteen POI genes previously described in single patients/families (Figure 5, **Table 2**)  Variants confirming the causal role worldwide of genes reported in single patients/familiesBRCA2FANCMPMSH4SPIDRBNC1ERCC6BMPR1ABMPR1BLPBMPR2ESR2CAV1RCBTB1ATG7

Genes (80): AARS2 AIRE AMH AMHR2 AR ATG7 ATG9A ATM BMP15 BMPR1A BMPR1B BMPR2 BNC1 BRCA2 CAV1 CLPP COX10 CPEB1 CYP19A1 DIAPH2 DMC1 EIF2B2 EIF2B4 EIF2B5 EIF4ENIF1 ERAL1 ERCC6 ESR1 ESR2 FANCM FIGLA FOXL2 FSHR GALT GDF9 GNAS HARS2 HAX1 HFM1 HSD17B4 LARS2 LIG4 LMNA MCM8 MCM9 MEIOB MND1 MRPS22 MSH4 MSH5 NANOS3 NBN NOBOX NOTCH2 NR5A1 NUP107 PCCA PCCB PGRMC1 PMM2 POF1B POLG POLR2C POLR3H PSMC3IP RCBTB1 RECQL4 SALL4 SIL1 SOHLH1 SOX8 SPIDR STAG3 SYCE1 SYCP2L TP63 WDR62 WRN WT1 XPNPEP2
Column: mmc2.xlsx-List_of_genes_of_the_panel-Table_S1_List_of_genes_causing_POI_inculded_in_the_Targeted_Next_Generation_Sequencing_panel
Caption: Table S6: List of variants detected in the cohort

Genes (83): AARS2 ABRAXAS1 AIRE AMH AMHR2 AR ATG7 ATG9A ATM BLM BMP15 BMPR1A BMPR1B BMPR2 BNC1 BNC2 BRCA1 BRCA2 BRSK1 CAV1 CCDC150 CCDC185 CLPP COX10 CYP19A1 EIF2B4 ELAVL2 ERCC6 ESR1 ESR2 FANCA FANCG FANCM FOXL2 FSHR GALT GDF9 GNAS HARS2 HELQ HFM1 HK3 HROB HSD17B4 LARS2 LHCGR LHX8 LMNA MCM8 MCM9 MEIOB MEIOC MSH4 NBN NLRP11 NOBOX NOTCH2 NR5A1 NRG2 PCCA PCCB PGRMC1 PMM2 POF1B POLG PSMC3IP RCBTB1 RECQL4 RNF169 SIL1 SOX8 SPATA33 SPIDR STAG3 SWI5 SYCE1 TGFBR3 TP63 TWNK WRN WT1 XPNPEP2 XRCC4
Column: mmc3.xlsx-Sheet1-Gene
Caption: Table S7: Molecular findings in the cohort

Paper: PMC9475279
